Paper: PMC9249921
Gene lists read by software from the paper's tables and supplementary files (Rummagene). Names were converted to human gene symbols, whatever the organism studied; row order is not kept.

Column: 41598_2022_15318_MOESM2_ESM.xls-Expression_difference_mRNA-Gene_name
Caption: the two samples were analyzed separately (Fig. 1E). A total of 4464 lncRNAs and 40,**2**  Supplementary Information 2
Genes (1067): AADACL3, ABCB1, ABCC8, ABCD2, ABCG4, ABCG5, ABHD11, ABHD17C, ABO, ABRACL, ABTB3, ACAN, ACBD4, ACE2, ACKR4, ACLY, ACOT7, ACP2, ACP6, ACSL1, ACSL4, ACSS2, ACTN2, ACVR1C, ACVRL1, ADAM11, ADAM8, ADAMTS15, ADAMTS16, ADAMTS18, ADAMTS19, ADAMTS20, ADAMTS3, ADAMTS4, ADAMTS5, ADAMTSL1, ADAMTSL2, ADAMTSL4, ADAMTSL5, ADCY2, ADGRB1, ADGRG2, ADORA2B, ADRA2A, ADRB3, ADTRP, AEBP1, AFAP1L2, AFF1, AGAP2, AGPAT2, AIPL1, AKT3, ALAD, ALAS1, ALOX12, ALOX5, ALPK3, AMIGO2, ANGPTL1, ANK3, ANKEF1, ANKRD28, ANKRD29, ANOS1, AOPEP, APLP1, APMAP, APOBR, APOF, APOLD1, AR, ARHGEF37, ARHGEF5, ARID5A, ARMC12, ARRDC2, ARSJ, ARVCF, ASB10, ASB11, ASB5, ASGR1, ASPHD2, ASPN, ATF7IP2, ATG16L2, ATP10A, ATP1B1, ATP5MC1, ATP5MC3, ATP8B1, AVPI1, AXIN2, B3GNT7, B4GALT6, BAG2, BARX2, BCAR3, BCAS1, BCAT1, BCHE, BCL2L1, BCL2L15, BEGAIN, BEND6, BGN, BHLHE40, BIRC5, BMP5, BMPR1B, BMX, BTG3, BZW2, C1QTNF1, C1QTNF3, C1QTNF6, C1QTNF7, C1RL, C5AR1, C6, CA11, CA2, CA4, CACNA1C, CACNA1H, CACNA2D2, CAMK2A, CAPG, CARMIL3, CBFA2T3, CBFB, CBX4, CBX6, CBX8, CCBE1, CCDC3, CCDC85A, CCL1, CCL24, CCN4, CCN5, CCNF, CCT6B, CD1E, CD24, CD300E, CD300LB, CD38, CD44, CD68, CD9, CDA, CDC50B, CDH1, CDH15, CDH4, CDH7, CDH8, CDHR1, CDK18, CDK5R1, CEBPA, CEMIP, CENPE, CENPK, CERS4, CFAP206, CGN, CGNL1, CHAC1, CHAD, CHDH, CHORDC1, CHRD, CHRNA1, CHST3, CHST8, CIDEA, CILP, CILP2, CKMT2, CLCN4, CLDN3, CLEC14A, CLEC17A, CLEC4A, CLEC4D, CLEC6A, CLIC1, CLIP4, CLMP, CLNK, CLPP, CLSTN3, CMKLR1, CNTN1, CNTN2, CNTN4, CNTNAP1, COL11A1, COL12A1, COL13A1, COL14A1, COL1A1, COL1A2, COL6A3, COL6A5, COL8A1, COQ9, CPAMD8, CPM, CPNE5, CPT1A, CPVL, CRADD, CREB3L1, CREG2, CRISPLD1, CRISPLD2, CRLF1, CSF1, CSF3, CSMD2, CSRNP3, CTCFL, CTHRC1, CTSW, CX3CR1, CXADR, CXCL14, CXCL16, CXCR1, CYB561, CYLC1, CYP2A6, CYRIB, DAB1, DACT2, DACT3, DAPK2, DBF4, DBF4B, DBP, DCDC1, DDAH1, DDO, DDR1, DDX21, DEPP1, DGAT2, DGKA, DGKG, DGKI, DHCR24, DHRSX, DHX58, DIAPH1, DIO3, DIPK1A, DIPK1B, DKK1, DKK3, DLEC1, DMBT1, DNAH1, DNAI3, DNAJC12, DNAJC22, DOCK3, DOK1, DPF3, DPP4, DPYD, DPYSL4, DTX1, DTX4, DUOX1, DUOX2, DUOXA1, DUSP1, DUSP10, DUSP15, DUSP18, DUSP2, DUSP5, DYDC1, EBP, ECSIT, EDARADD, EEF1B2, EEF2K, EFNA3, EFNB3, EFR3B, EGFLAM, EGLN3, EGR2, EIF4EBP1, ELF5, ELN, ELOVL6, EMP1, EMP3, ENDOD1, ENO4, ENPP1, ENPP3, ENPP5, ENTPD2, EPHB6, EPSTI1, ETNPPL, ETS2, ETV5, EVA1C, EXOC3L4, EXTL2, EXTL3, EYA4, F11, F2R, F2RL1, F2RL2, FABP3, FADS1, FADS6, FAM107A, FAM162B, FAM174B, FAM180A, FAM180B, FAM184A, FAM25A, FAM43B, FAM81A, FAP, FAR2, FASN, FBLN7, FBN2, FBXO36, FBXO47, FBXW10B, FCGBP, FFAR3, FGF1, FGF11, FGF16, FGF18, FGFR2, FGFRL1, FHL1, FHOD1, FJX1, FKBP1B, FKBP5, FLYWCH2, FMC1, FMN1, FMO2, FMOD, FN1, FN3K, FNDC4, FNDC5, FOLR1, FOLR2, FOLR3, FOS, FOSL1, FOSL2, FOXM1, FREM1, FRMD7, FRMPD1, FRMPD4, FRRS1, FRRS1L, FSIP1, FSTL5, FXYD7, FZD10, G0S2, GABBR2, GABRA1, GABRB1, GADD45B, GADD45G, GALNT5, GALNT6, GALNT9, GAS2, GASK1B, GBP6, GCH1, GDF5, GDF7, GEM, GFRA2, GGH, GGT5, GJB3, GLDN, GLP1R, GLYAT, GLYCTK, GNA14, GNGT1, GOLGA7B, GPAM, GPD1, GPI, GPLD1, GPNMB, GPR37, GPR68, GPRC5A, GPX3, GRB10, GREM1, GRIN1, GRIN2B, GRIN3A, GRM7, GSC2, GSS, GSTA1, HACD2, HAS3, HBEGF, HCAR1, HCAR2, HCRTR1, HEATR4, HECW1, HERC6, HHIPL2, HHLA2, HILPDA, HJURP, HK3, HKDC1, HLCS, HMBS, HMCN2, HMGCLL1, HMOX1, HOXA10, HOXA9, HOXC10, HPGD, HPGDS, HRH1, HRH2, HSD11B2, HSD17B12, HSD17B13, HSD3B7, HSPA5, HSPA6, HSPH1, HYAL2, HYI, IDH1, IDO1, IER3, IFI30, IFI44, IFI44L, IFI6, IFIT1, IFIT3, IFT52, IGF1, IGFBP6, IGSF9B, IKZF3, IL13RA2, IL17RB, IL18R1, IL18RAP, IL1R1, IL27RA, IL33R, IL6, INAVA, INHBA, INHBB, INSC, INSIG1, INSYN2A, IQGAP3, IRF7, IRX6, ISG15, ITGA2, ITGA5, ITGAX, ITGB8, ITPRIP, IVL, JAM3, JUN, KANK4, KBTBD12, KBTBD8, KCNAB1, KCNB2, KCNE3, KCNG1, KCNH2, KCNH3, KCNH5, KCNJ11, KCNJ12, KCNJ14, KCNJ15, KCNK17, KCNK3, KCNN2, KCNN4, KCTD19, KCTD8, KERA, KHDRBS3, KIAA1549, KIF14, KIF23, KIF26B, KLF9, KLHDC8B, KLHL10, KLHL38, KLHL6, KLKB1, KPNA5, KRT23, KRT80, KY, LAMA2, LANCL3, LARGE2, LBP, LDHA, LDLR, LGALS12, LGALS3, LGI1, LGI2, LHFPL2, LIF, LIG1, LIPG, LOXL2, LOXL3, LOXL4, LPAR3, LPL, LRAT, LRATD1, LRFN4, LRIT3, LRP3, LRP4, LRRC15, LRRC55, LRRC56, LRRC73, LRRC8B, LRRFIP1, LSS, LTBP1, LTBP2, LYPD1, LYPLAL1, MACF1, MAFF, MAGEE2, MANF, MAP3K15, MAP7, MAS1, MATN3, MATN4, MBP, MCM8, MCOLN3, MCUB, MDGA1, MDM2, MED4, MEDAG, MEGF11, MEGF6, MEI1, MESP2, MET, MFHAS1, MGST3, MIA, MICAL2, MID1IP1, MINAR2, MITF, MKX, MLXIPL, MME, MMP15, MMP16, MMP17, MMP19, MMP2, MN1, MPP2, MSTN, MTHFD2, MVD, MVK, MX1, MX2, MXRA5, MYADM, MYC, MYH15, MYH7B, MYL4, MYO1D, MYO1E, MYOM3, NAAA, NAALAD2, NALF2, NCF1, NCS1, NDUFA5, NDUFB6, NEFH, NEK10, NELL2, NETO1, NFATC2, NFKBIA, NGEF, NGFR, NGRN, NIPSNAP1, NKAIN1, NKG7, NLGN1, NLGN2, NLRC4, NLRP3, NMB, NNAT, NNMT, NOD2, NOS3, NPHS2, NPTX1, NPTXR, NPY1R, NR2E1, NRCAM, NREP, NRG2, NRN1, NRXN1, NTF3, NTM, NTNG1, NTSR2, NUCB2, NUDT4, NUMBL, NUPR1, NUTM1, NWD2, NXPE3, NXPE4, NXPH2, NXPH4, OCA2, ODAD2, ODAM, OGDHL, OLFM1, OLFML2B, OPRL1, OSMR, OTOGL, OTUD7A, OTULINL, P2RX6, P2RY1, P4HA1, P4HA3, PACSIN2, PAFAH2, PAMR1, PAPLN, PAPPA, PAPPA2, PAPSS2, PAX1, PC, PCBP3, PCDH10, PCK1, PCP4L1, PCYT1B, PCYT2, PDCD1LG2, PDE10A, PDE4DIP, PDE6G, PDK4, PDLIM1, PDLIM3, PDPN, PDZD2, PECAM1, PEMT, PENK, PER3, PERP, PIGA, PIM1, PIMREG, PITX2, PITX3, PKM, PKP2, PLA2G2C, PLAAT5, PLAC9, PLAUR, PLCH1, PLCXD3, PLD5, PLEK, PLEKHG4, PLEKHO1, PLIN2, PLLP, PLPP2, PLVAP, PLXNA4, PLXNB3, PLXNC1, PMAIP1, PNP, POSTN, POU3F3, POU6F2, PPARGC1A, PPEF2, PPIC, PPIF, PPM1E, PPP1R14C, PPP1R3F, PPP2R5A, PPP3R2, PPTC7, PRDM5, PRELP, PREX1, PRF1, PRG4, PRIMA1, PROCR, PROKR2, PRRT4, PRXL2A, PTGFR, PTGIS, PTGS2, PTP4A3, PTPRD, PTPRF, PTPRK, PTPRO, PTPRT, PTX3, PWWP3B, PYCR1, PYGM, QPCT, QPRT, QSOX1, RAB27B, RAB3A, RAB3C, RAB6B, RAMP2, RAP1GAP2, RARRES1, RASGRP2, RASL11A, RASL12, RASSF3, RASSF9, RBBP9, RBM11, RFLNB, RGS2, RGS3, RGS4, RGS7BP, RHOBTB3, RHOU, RIGI, RIMS2, RIOK1, RNASE6, RNASEL, RNF144B, RNF19B, RNF213, RPGR, RPL22L1, RPS25, RRS1, RSAD2, RSPH1, RTKN, RTP4, RUFY4, RUNDC3A, RUNX1, S100B, SALL4, SAMSN1, SATB2, SAXO2, SAXO6, SBK1, SBSN, SCD, SCIN, SCN1B, SCN7A, SCPEP1, SCT, SDC4, SDK2, SDR42E1, SEC14L1, SEC14L3, SEC14L4, SEMA7A, SERPINB1, SERPINE1, SERPINE2, SERPINF1, SERPINF2, SERTAD4, SFRP1, SFRP4, SGIP1, SGMS2, SGPL1, SH2D3A, SH2D3C, SH2D4B, SH3BGRL2, SHISA2, SHISA6, SIGLEC1, SIK1, SIX1, SIX2, SIX4, SLA, SLC10A6, SLC14A1, SLC16A1, SLC16A10, SLC17A9, SLC18A2, SLC18A3, SLC22A3, SLC22A31, SLC25A1, SLC25A13, SLC25A25, SLC25A34, SLC26A2, SLC27A2, SLC27A3, SLC29A1, SLC2A1, SLC2A12, SLC2A4, SLC35E4, SLC38A3, SLC39A14, SLC39A6, SLC3A2, SLC41A2, SLC41A3, SLC4A11, SLC4A3, SLC4A7, SLC4A8, SLC68A1, SLC6A11, SLC6A17, SLC6A2, SLC7A1, SLC7A10, SLC7A6, SLC7A8, SLC9A3, SLC9B1, SLCO2A1, SLCO4A1, SLITRK4, SMAGP, SMIM3, SMOC1, SMPDL3B, SMTNL2, SORCS1, SORCS2, SOST, SOSTDC1, SOWAHC, SOX9, SPARCL1, SPECC1, SPINK5, SPOCK1, SPRED3, SPRY3, SPRY4, SPTBN5, SREBF1, SRGAP3, SRPX, SRRM4, SSTR1, ST3GAL4, ST8SIA2, STC1, STEAP2, STK26, STOX2, STXBP5L, SUCNR1, SUSD4, SV2C, SYK, SYNC, SYNGR1, TACC1, TBATA, TBX20, TBX21, TCAF2, TCF19, TCF23, TCIM, TDRKH, TEAD4, TECR, TENM4, TEX15, TEX26, TFPI, TFRC, TGFB1, TGFBI, TGIF1, TGM2, THBS1, THEM5, THEM6, THRSP, THSD4, TIAM2, TIPARP, TIPE3, TLCD2, TLCD3B, TLR10, TM4SF1, TMC6, TMCC3, TMEM121B, TMEM132E, TMEM134, TMEM144, TMEM151B, TMEM171, TMEM176B, TMEM177, TMEM200A, TMEM200C, TMEM59L, TMSB15B, TNC, TNFAIP6, TNFSF10, TNFSF9, TOP1, TPBG, TPPP, TPPP3, TRAF3IP2, TREM2, TRIB3, TRIM63, TRNP1, TRPA1, TRPC3, TRPC4, TRPM3, TRPV4, TSACC, TSKS, TSPAN18, TSPAN7, TSTD3P, TTC21A, TTC24, TTC29, TTC39A, TTC39C, TTC7A, TUBA1A, TWIST1, UBA7, UCP1, UCP2, UGDH, UGP2, UNC5D, UPK1B, UST, VAT1L, VCAN, VEPH1, VIPR1, VSTM4, VWCE, WDR27, WDR86, WFDC3, WNT10B, WNT16, WNT2, WNT2B, WSCD2, WT1, XAF1, XDH, XPNPEP2, XYLT1, YJEFN3, ZBP1, ZCCHC12, ZFAND5, ZNF804A, ZNHIT6, ZSWIM5

Column: 41598_2022_15318_MOESM5_ESM.xlsx-lncRNA-mRNA_network-Target_gene_name
Caption: construct a lncRNA-mRNA network in biosynthesis of unsaturated fatty acids (Fig. 6) (Supplementary Table **5**)  Supplementary Information 5
Genes (7): ACOT7, ELOVL6, FADS1, HACD2, HSD17B12, SCD, TECR

Column: 41598_2022_15318_MOESM4_ESM.xlsx-target_cis_detail_20210119_2224-Target_gene_name
Caption: 56 of the 107 differentially expressed lncRNAs are co-expressed with differential mRNAs (Supplementary Table **4**)  Supplementary Information 4
Genes (722): ABCB1, ABCD2, ABHD11, ABHD17C, ABRACL, ACAN, ACBD4, ACKR4, ACLY, ACOT7, ACP2, ACP6, ACSL1, ACSL4, ACSS2, ACVRL1, ADAM11, ADAMTS15, ADAMTS16, ADAMTS4, ADAMTS5, ADAMTSL1, ADAMTSL2, ADAMTSL4, ADCY2, ADGRG2, ADORA2B, ADRA2A, ADTRP, AEBP1, AFAP1L2, AFF1, AGPAT2, AKT3, ALAD, ALAS1, ALOX5, ALPK3, AMIGO2, ANGPTL1, ANKEF1, ANKRD28, ANKRD29, ANOS1, AOPEP, APLP1, APMAP, APOBR, APOLD1, AR, ARHGEF37, ARID5A, ARMC12, ARRDC2, ARSJ, ARVCF, ASB11, ASB5, ASGR1, ASPHD2, ASPN, ATG16L2, ATP10A, ATP1B1, ATP5MC1, ATP5MC3, ATP8B1, AVPI1, BAG2, BCAR3, BCAT1, BCHE, BCL2L1, BEND6, BGN, BHLHE40, BMP5, BMX, BTG3, BZW2, C1QTNF1, C1QTNF3, C1QTNF6, C1QTNF7, C5AR1, CA11, CA2, CACNA1H, CAPG, CBFA2T3, CBFB, CBX4, CBX6, CBX8, CCBE1, CCDC3, CCDC85A, CCL1, CCL24, CCN5, CD1E, CD24, CD300E, CD44, CD68, CD9, CDA, CDC50B, CDH7, CDHR1, CDK18, CEBPA, CGNL1, CHAC1, CHAD, CHORDC1, CHRD, CHST3, CIDEA, CILP, CKMT2, CLCN4, CLDN3, CLEC14A, CLEC17A, CLEC4A, CLEC4D, CLIC1, CLIP4, CLMP, CLPP, CLSTN3, CMKLR1, CNTNAP1, COL11A1, COL12A1, COL14A1, COL1A1, COL1A2, COL6A3, COL6A5, COL8A1, COQ9, CPM, CPT1A, CPVL, CRADD, CREB3L1, CREG2, CRISPLD2, CRLF1, CSF1, CTHRC1, CTSW, CXADR, CXCL14, CXCL16, CYLC1, CYRIB, DACT2, DACT3, DAPK2, DBF4, DBP, DDO, DDR1, DDX21, DEPP1, DGAT2, DGKA, DGKI, DHCR24, DHRSX, DHX58, DIAPH1, DIO3, DIPK1A, DKK1, DKK3, DNAI3, DNAJC12, DNAJC22, DOK1, DPF3, DPP4, DPYD, DTX1, DUSP1, DUSP10, DUSP15, DUSP18, DUSP2, DUSP5, DYDC1, EBP, ECSIT, EEF2K, EFR3B, EGFLAM, EGLN3, EGR2, EIF4EBP1, ELF5, ELN, ELOVL6, EMP1, EMP3, ENDOD1, ENPP1, ENPP5, ENTPD2, EPSTI1, ETNPPL, ETS2, ETV5, EVA1C, EXTL2, EXTL3, F11, F2R, F2RL1, F2RL2, FADS1, FAM107A, FAM174B, FAM180A, FAM180B, FAM184A, FAM25A, FAM43B, FAM81A, FAP, FASN, FBLN7, FBN2, FGF1, FGF11, FGF16, FGF18, FGFR2, FGFRL1, FHL1, FHOD1, FJX1, FKBP1B, FKBP5, FLYWCH2, FMC1, FMOD, FN1, FN3K, FNDC4, FNDC5, FOLR2, FOLR3, FOS, FOSL1, FOSL2, FREM1, FSIP1, FXYD7, G0S2, GABBR2, GADD45B, GADD45G, GASK1B, GBP6, GCH1, GEM, GFRA2, GGH, GGT5, GLDN, GLYAT, GLYCTK, GNGT1, GPAM, GPD1, GPI, GPLD1, GPNMB, GPR37, GPRC5A, GPX3, GRB10, GREM1, GRIN3A, GSS, HACD2, HBEGF, HCAR1, HCAR2, HERC6, HILPDA, HLCS, HMBS, HMCN2, HMOX1, HOXA10, HOXA9, HPGDS, HRH1, HSD17B12, HSD3B7, HSPA6, HSPH1, HYAL2, HYI, IDH1, IDO1, IER3, IFI30, IFI44, IFI44L, IFI6, IFIT1, IFIT3, IFT52, IGF1, IGFBP6, IL13RA2, IL1R1, IL27RA, IL33R, IL6, INHBA, INHBB, INSIG1, INSYN2A, IRF7, ISG15, ITGA2, ITGA5, ITGB8, ITPRIP, IVL, JAM3, JUN, KBTBD12, KBTBD8, KCNAB1, KCNB2, KCNE3, KCNG1, KCNH3, KCNJ14, KCNK3, KCNN2, KCNN4, KCTD19, KERA, KHDRBS3, KIF23, KLF9, KLHDC8B, KLHL10, KLHL38, KLKB1, KPNA5, LAMA2, LBP, LDHA, LDLR, LGALS12, LGALS3, LGI1, LHFPL2, LIG1, LIPG, LOXL2, LOXL3, LOXL4, LPAR3, LPL, LRATD1, LRFN4, LRP3, LRRC15, LRRC55, LRRC8B, LRRFIP1, LSS, LTBP1, LTBP2, LYPD1, LYPLAL1, MACF1, MAFF, MANF, MBP, MCM8, MCOLN3, MCUB, MDM2, MEDAG, MEGF6, MESP2, MET, MFHAS1, MGST3, MIA, MICAL2, MID1IP1, MITF, MKX, MLXIPL, MME, MMP15, MMP16, MMP19, MMP2, MN1, MPP2, MTHFD2, MVD, MVK, MX1, MX2, MXRA5, MYADM, MYC, MYL4, MYO1D, MYO1E, NAAA, NAALAD2, NCS1, NDUFA5, NDUFB6, NETO1, NFATC2, NFKBIA, NGEF, NGRN, NIPSNAP1, NKG7, NLGN2, NLRP3, NNAT, NOD2, NOS3, NPTXR, NR2E1, NRCAM, NREP, NRN1, NTNG1, NTSR2, NUCB2, NUDT4, NUMBL, NUPR1, NXPE3, NXPE4, NXPH4, OLFM1, OLFML2B, OPRL1, OSMR, OTULINL, P2RX6, P2RY1, P4HA1, P4HA3, PACSIN2, PAFAH2, PAMR1, PAPLN, PAPPA, PAPSS2, PC, PCK1, PCP4L1, PCYT1B, PCYT2, PDE4DIP, PDK4, PDLIM1, PDLIM3, PDPN, PDZD2, PECAM1, PEMT, PENK, PER3, PERP, PIGA, PIM1, PITX2, PITX3, PKM, PKP2, PLA2G2C, PLAC9, PLAUR, PLEK, PLEKHO1, PLIN2, PLPP2, PLVAP, PLXNA4, PMAIP1, PNP, POSTN, POU6F2, PPIC, PPIF, PPM1E, PPP1R14C, PPP1R3F, PPP2R5A, PPP3R2, PPTC7, PRDM5, PRELP, PREX1, PRG4, PRIMA1, PROCR, PRXL2A, PTGFR, PTGIS, PTGS2, PTP4A3, PTPRD, PTPRF, PTPRK, PTPRT, PTX3, PWWP3B, PYCR1, PYGM, QPCT, QPRT, QSOX1, RAB27B, RAB3A, RAMP2, RAP1GAP2, RARRES1, RASGRP2, RASL11A, RASL12, RASSF3, RASSF9, RBBP9, RBM11, RFLNB, RGS2, RGS3, RGS4, RGS7BP, RHOBTB3, RHOU, RIGI, RIOK1, RNASE6, RNASEL, RNF144B, RNF19B, RNF213, RPGR, RPL22L1, RPS25, RRS1, RSAD2, RTKN, RTP4, RUNX1, S100B, SAMSN1, SAXO6, SBK1, SBSN, SCD, SCIN, SCPEP1, SDC4, SDK2, SDR42E1, SEC14L1, SEC14L3, SEC14L4, SEMA7A, SERPINB1, SERPINE1, SERPINE2, SERPINF1, SERPINF2, SERTAD4, SFRP1, SFRP4, SGIP1, SGMS2, SGPL1, SH2D3C, SH3BGRL2, SIGLEC1, SIK1, SIX1, SIX2, SLA, SLC14A1, SLC16A1, SLC16A10, SLC17A9, SLC22A3, SLC25A1, SLC25A13, SLC25A25, SLC25A34, SLC26A2, SLC27A2, SLC27A3, SLC29A1, SLC2A1, SLC2A12, SLC2A4, SLC35E4, SLC39A14, SLC39A6, SLC3A2, SLC41A2, SLC41A3, SLC4A7, SLC68A1, SLC7A1, SLC7A10, SLC7A6, SLCO2A1, SLCO4A1, SMAGP, SMIM3, SMTNL2, SORCS2, SOST, SOWAHC, SOX9, SPARCL1, SPECC1, SPRY3, SREBF1, SRPX, ST3GAL4, STC1, STEAP2, STK26, SUCNR1, SYK, SYNC, SYNGR1, TACC1, TCF19, TCIM, TDRKH, TEAD4, TECR, TENM4, TFRC, TGFB1, TGFBI, TGIF1, TGM2, THBS1, THEM5, THEM6, THRSP, THSD4, TIAM2, TIPARP, TIPE3, TLCD2, TM4SF1, TMC6, TMCC3, TMEM132E, TMEM134, TMEM176B, TMEM177, TMEM200A, TMEM59L, TMSB15B, TNC, TNFAIP6, TNFSF10, TOP1, TPBG, TPPP, TPPP3, TRAF3IP2, TREM2, TRIB3, TRIM63, TSACC, TSKS, TSPAN18, TSPAN7, TSTD3P, TTC21A, TTC29, TTC39C, TTC7A, TUBA1A, TWIST1, UBA7, UCP2, UGDH, UGP2, UST, VCAN, VIPR1, VSTM4, WDR86, WNT2, WNT2B, WSCD2, XAF1, XPNPEP2, XYLT1, YJEFN3, ZFAND5, ZNHIT6

Column: 41598_2022_15318_MOESM3_ESM.xlsx-Network_node_attributes-node1
Caption: regulate Duolang sheep fat deposition and Small Tail Han sheep were determined (Supplementary Table **3**)  Supplementary Information 3
Genes (26): ACLY, ALOX12, CCN4, CMKLR1, DHCR24, DUSP10, EBP, FADS1, FMOD, GDF5, GGT5, GPX3, INHBA, INSIG1, LGALS12, MVD, MVK, MYC, PITX2, PTGS2, SCD, TECR, TGFB1, TGIF1, THBS1, WNT10B

Column: 41598_2022_15318_MOESM3_ESM.xlsx-Network_node_attributes-node2
Caption: regulate Duolang sheep fat deposition and Small Tail Han sheep were determined (Supplementary Table **3**)  Supplementary Information 3
Genes (26): ACLY, ALOX12, CCN4, CHRD, DHCR24, EBP, FADS1, GDF5, GGT5, GPX3, INHBA, INSIG1, MVD, MVK, MYC, PLA2G2C, PTGS2, SCD, TECR, TGFB1, TGIF1, THBS1, THEM5, TLCD3B, TRIB3, TRPV4
